Paper: PMC13552911
Gene lists read by software from the paper's tables and supplementary files (Rummagene). Names were converted to human gene symbols, whatever the organism studied; row order is not kept.

Column: pnas.2533682123.sapp.pdf-5-Gene_Name; pnas.2533682123.sapp.pdf-6-Human_gene; pnas.2533682123.sd01.xlsx-Worksheet_2-Worksheet_2_Cross-tissue_SMR_replication_of_the_nine_prioritized_genes
Genes (9): ABCA7, BLOC1S1, CNN2, MMP9, OXLD1, PILRB, RDH5, SARM1, VMA12

Column: pnas.2533682123.sd01.xlsx-Worksheet_1-Unnamed_2
Genes (14): ABCA7, AGPAT1, CNN2, HSPA1A, MMP9, NELFE, OXLD1, PILRB, PLEKHA1, PVRIG, RNF5, SARM1, TSC22D4, VMA12
